Paper: PMC6682983
Gene lists read by software from the paper's tables and supplementary files (Rummagene). Names were converted to human gene symbols, whatever the organism studied; row order is not kept.

Column: nutrients-11-01674.nxml--Unnamed_0
Caption: mRNA expression levels are shown in Figure 2 and **Table 9**  Expression of mRNAs under the control of PPARα in liverp for TrendACOXCPT1CPT2CD36FATP2LPLFGF21
Genes (6): ACOX1 CD36 CPT2 FGF21 LPL SLC27A2
